Gene lists read by software from the paper's tables and supplementary files (Rummagene). Names were converted to human gene symbols, whatever the organism studied; row order is not kept.

Genes (57): AVIL, BARHL1, BHLHA9, CALCB, CER1, CRYGB, CST4, DRGX, DYTN, FOSB, FRMPD1, GFRA3, GPR139, GSX1, HCRT, HHLA1, HOXB8, INSC, KCNK18, KRT32, KRT75, LCTL, MRGPRD, MRGPRE, MRGPRX1, MRGPRX4, MSGN1, NBPF11, NEFH, NEFL, NOTO, NTRK1, OR10A4, OR11H2, OR13C9, OR2L13, OR2M3, OR2M4, OR2T8, OR4N5, OR56B2, P2RX3, PIRT, POU4F3, PRDM12, PRPH, PSMB11, RET, SCGB1C1, SCN10A, SHH, SPTBN5, STAC, TMEM132E, TMEM179, TRIM67, VAT1L
Column: elife-48431-supp1.xlsx-Sheet1-gene
Caption: focusing on GPCRs. Among the 332 transcripts that are enriched in the human DRG (**Supplementary file 1**)  Genes that are highly expressed in human DRG

Genes (69): ADAMTS16, AMIGO3, ANGPTL7, ANKRD33, AQP12A, BMP8B, CALCA, CHAT, CHRNA6, CHRNA9, DEFB130A, EGFL8, ENTPD2, EPN3, FGFBP3, FZD2, GRIK3, HOXD1, IL31RA, ISL2, KANK4, KCNG4, KCNH6, KCTD8, KRT14, LIPM, MAST1, MPZ, NBPF11, NEFM, NGFR, NPPB, NPSR1, OR13C5, OR2T12, OR2T33, OR56B4, OTOF, OTOP3, PCDHAC2, PLD4, PLEKHD1, POLR3G, POU4F1, POU4F2, PROKR2, PRX, RASA4, SCN11A, SERTM1, SFRP4, SHOX2, SLC18A3, SPDYE2, SYT6, TAC1, TAFA3, TLX3, TMEM233, TMEM255A, TMEM72, TMPRSS5, TRAPPC3L, TRARG1, TRPV1, TSHB, TTC24, TUBB3, VSTM5
Column: elife-48431-supp1.xlsx-Sheet1-gene_1
Caption: focusing on GPCRs. Among the 332 transcripts that are enriched in the human DRG (**Supplementary file 1**)  Genes that are highly expressed in human DRG

Genes (66): ADIPOQ, AHNAK2, AQP12B, BEAN1, BTNL2, CADM3, CARMIL3, CCL1, CD1E, CHRFAM7A, CHRM4, CHRNA7, CHST8, CLDN19, CLDN22, COL22A1, COL28A1, CPNE6, EMILIN3, EXTL1, F2RL2, FABP7, FAM90A10, FGF22, FMO1, FOXD3, FOXS1, GPR149, GPR83, GRM4, HMX1, HOXC4, HOXC6, HTR3A, IMPDH1, ISL1, KCND1, L1CAM, LCNL1, LPAR3, MIA, MIXL1, MMD2, NKAIN4, NMB, NRG1, OR2W3, PCDH8, PCSK2, PDE6H, PLA2G3, PRIMA1, PTPN20, RDH12, REEP1, SCN4B, SLC2A6, SLC3A1, STMN2, SYNGR3, TLX2, TMEFF2, TMEM63C, TRPV3, TSPAN11, VAMP1
Column: elife-48431-supp1.xlsx-Sheet1-gene_2
Caption: focusing on GPCRs. Among the 332 transcripts that are enriched in the human DRG (**Supplementary file 1**)  Genes that are highly expressed in human DRG

Genes (69): ADAMTSL1, AFAP1L2, AKAIN1, AURKB, B4GALNT1, B4GALNT4, BCAN, C2orf66, CCL3L3, CD1A, CHRNB3, CLEC2L, COL27A1, COL5A3, CPEB1, CRYBA2, CRYGD, CYP1A1, CYP2W1, CYSLTR2, DHH, DISP2, DPYSL5, FBXO2, FCRLB, FGF13, FKBP1B, FXYD7, GJC3, GNG3, GSTT2B, HKDC1, HOXA6, HSPA12A, IFITM5, IL40, INSRR, KCNA10, KCNA6, KIF3C, LMTK1, LRRTM1, MAP7D2, MATN2, MICALL2, MOS, NCMAP, OR6B2, P2RY12, PCBP3, PCDHAC1, PDZD7, PODNL1, PRRG3, PRSS35, PTPRN, RAB3D, RESP18, RXRG, SHISA3, SLC10A2, SLC13A1, SLC17A6, SLITRK2, SYT2, THY1, TMC3, TSPAN10, TUBB2A
Column: elife-48431-supp1.xlsx-Sheet1-gene_3
Caption: focusing on GPCRs. Among the 332 transcripts that are enriched in the human DRG (**Supplementary file 1**)  Genes that are highly expressed in human DRG

Genes (73): ADGRA2, ADGRB1, ADGRB3, ADGRG5, ADGRG7, ADRA1D, ADRA2A, CCKAR, CCR10, CCR9, CELSR3, CHRM4, CRHR2, CX3CR1, CYSLTR2, DRD2, DRD4, DRD5, EDNRB, F2RL2, FFAR1, FZD1, FZD10, FZD2, FZD7, FZD8, GABBR2, GALR1, GPR139, GPR149, GPR156, GPR158, GPR161, GPR173, GPR27, GPR35, GPR37L1, GPR83, GRM4, GRM7, HRH1, HTR1D, HTR7, LGR4, LGR5, LHCGR, LPAR1, LPAR3, LPAR5, MAS1L, MC1R, MC5R, MRGPRD, MRGPRE, MRGPRX1, MRGPRX3, MRGPRX4, NPFFR1, NPFFR2, NPSR1, OPRD1, OPRK1, P2RY12, P2RY13, P2RY14, P2RY4, PROKR1, PROKR2, PTGDR, PTGFR, QRFPR, SMO, SSTR4
Column: elife-48431-supp2.xlsx-Sheet1-GPCR
Caption: MRGPRX1, and MRGPRD (Liu et al., 2009; Liu et al., 2012) (Figure 1a and **Supplementary file 2**)  GPCRs expression profiling in human DRG.Red labeled genes are candidate GPCRs that are highly expressed in human DRG. The blue labeled gene is TGR5

Genes (70): ACKR3, ADGRD1, ADGRF4, ADGRG1, ADGRG2, ADGRG6, ADGRL1, ADGRL3, ADGRV1, AVPR2, BDKRB2, C3AR1, CALCR, CASR, CCKBR, CCR2, CCR6, CELSR2, CMKLR1, CRHR1, CXCR3, CXCR4, CYSLTR1, EDNRA, FFAR4, FPR3, GABBR1, GLP1R, GPER1, GPR132, GPR142, GPR146, GPR152, GPR153, GPR157, GPR17, GPR19, GPR20, GPR34, GPR50, GPR61, GPR63, GPR68, GPR82, GPR85, HCAR1, HRH3, HRH4, HTR1B, HTR5A, LTB4R, NPY1R, NPY5R, OPN3, OPRL1, OXER1, P2RY1, P2RY6, PTAFR, PTGER2, PTGER3, PTGER4, PTH1R, RXFP3, S1PR3, TACR1, TAS1R1, TBXA2R, TRIM5, UTS2R
Column: elife-48431-supp2.xlsx-Sheet1-GPCR_1

Genes (69): ACKR1, ADGRB2, ADGRE2, ADORA1, ADORA2A, ADORA2B, ADORA3, ADRA2C, ADRB2, BDKRB1, C5AR1, C5AR2, CCR1, CCR5, CNR1, CRCP, CXCR6, DRD1, FFAR3, FZD3, FZD4, FZD6, GCGR, GNRHR, GPBAR1, GPR12, GPR162, GPR174, GPR176, GPR183, GPR25, GPR26, GPR3, GPR45, GPR65, GPR75, GPRC5C, GRM8, GRPR, HCRTR2, HRH2, HTR1F, HTR4, HTR6, LPAR2, LPAR6, MAS1, MC4R, MCHR1, MRGPRF, MTNR1A, NATD1, NMBR, NMUR1, NTSR2, OPRM1, OXGR1, P2RY11, P2RY2, P2RY8, PTGER1, PTGIR, PTH2R, S1PR2, SCTR, SSBP1, SSTR1, SSTR2, TAS1R3
Column: elife-48431-supp2.xlsx-Sheet1-GPCR_2

Genes (72): ADCYAP1R1, ADGRA1, ADGRA3, ADGRE1, ADGRE3, ADGRF3, ADGRF5, ADGRL2, ADGRL4, ADRA1A, ADRA1B, ADRA2B, ADRB1, AGTR1, APLNR, AVPR1A, CALCRL, CCR4, CCRL2, CELSR1, CHRM1, CHRM2, CHRM3, CMKLR2, CXCR5, F2R, F2RL1, FPR1, FSHR, FZD5, FZD9, GALR2, GIPR, GLP2R, GPR135, GPR141, GPR15, GPR160, GPR171, GPR179, GPR18, GPR21, GPR22, GPR37, GPR4, GPR52, GPR55, GPR62, GPR84, GPR88, GPRC5A, GPRC5B, GRM1, GRM2, GRM6, HCAR2, HTR1E, HTR2A, HTR2B, HTR2C, LGR6, LTB4R2, NMUR2, OXTR, RHOD, S1PR1, S1PR4, SSTR3, SUCNR1, TACR2, VIPR1, VIPR2
Column: elife-48431-supp2.xlsx-Sheet1-GPCR_3

Genes (70): ACKR5, ADGRD2, ADGRF1, ADGRG3, ADGRG4, ADRB3, AGTR2, AVPR1B, BRS3, CCR3, CCR7, CCR8, CHRM5, CNR2, CXCR1, CXCR2, DRD3, F2RL3, FFAR2, FPR2, GALR3, GHRHR, GHSR, GPR101, GPR119, GPR148, GPR150, GPR151, GPR31, GPR32, GPR39, GPR6, GPR78, GPR87, GPRC5D, GPRC6A, GRM3, GRM5, HCAR3, HCRTR1, HTR1A, KISS1R, LPAR4, MC2R, MC3R, MCHR2, MLNR, MRGPRG, MRGPRX2, MTNR1B, NPBWR1, NPBWR2, NPY2R, NTSR1, OPN5, P2RY10, PRLHR, RXFP1, RXFP2, RXFP4, S1PR5, SSTR5, TAAR5, TAAR6, TAAR8, TACR3, TAS1R2, TRHR, TSHR, XCR1
Column: elife-48431-supp2.xlsx-Sheet1-GPCR_4

Paper: PMC6773440
